Paper: PMC8476885
Gene lists read by software from the paper's tables and supplementary files (Rummagene). Names were converted to human gene symbols, whatever the organism studied; row order is not kept.

Column: Data_Sheet_1.XLSX-Table_S1-Gene
Caption: of which belonged to multiple pathways due to their functional diversity (Figure 2B and **Supplementary Table 1**)  Click here for additional data file
Genes (101): SLC7A5, EIF2S2, CCNE1, PDAP1, EXOSC2, IFI30, YIF1A, SLC2A3, CALR, CEBPB, HTR7, DHCR7, MCM4, GGH, P4HA1, SCD, PSMD14, HSPA13, FURIN, CDC25A, PSMB5, TOMM40, SHOX2, POLR3G, HPRT1, STC2, TMEM97, TFRC, LSM4, DKC1, PLK1, FKBP14, PNO1, NFIL3, BCAT1, RPN1, PSAT1, HK2, BMP2, PDIA5, TRIB3, ARFGAP1, CKS1B, MTHFD2, BID, RFC4, SLC7A11, ACLY, PPAT, CTSV, PSMG1, AURKA, ATP6V1C1, HLA-F, PPT1, STARD4, ICAM1, EXOSC4, BAK1, CCNF, ENO2, SHC1, TXNRD1, FADS2, YKT6, CDKN1A, VEGFA, HSPA5, PGK1, DDX39A, STC1, FEN1, XPOT, CHRNA5, EPCAM, LDHA, GLS, STIP1, SHMT2, MLLT11, IFIT1, TUBG1, PLOD2, SQLE, TCHH, SLC2A1, GLA, RRM2, PARN, ASNS, GMPS, CDK2, CTSC, FADS1, SERPINH1, SLC1A4, MCM2, PDIA6, MMP14, CACYBP, BUB1
